Paper: PMC4563562
Source: Rummagene, which extracts columns of genes from supplementary tables. Genes are given as human symbols even where the study used another organism, and not in the table's order.

Column: srep13889.nxml--Gene_s
Caption: quantified the contribution from the 19 established TGCT risk loci to the overall variance (**Table 2**)  Estimates of the variance explained by individual TGCT risk SNPsnon-codingDAZLSSR3/TIPARPHPGDSCENPETERTSPRY4CATSPER3/PITX1BAK1MAD1L1PRDM14DMRT1KITLGATF7IPHEATR3RFWD3RAD51C/TEX14
Genes (13): TERT, DMRT1, ATF7IP, PRDM14, BAK1, KITLG, CENPE, SPRY4, MAD1L1, RFWD3, HPGDS, DAZL, HEATR3
